Gene lists read by software from the paper's tables and supplementary files (Rummagene). Names were converted to human gene symbols, whatever the organism studied; row order is not kept.

Genes (783): PRIMPOL, CALM3, IL6ST, KRTAP9-6, SAA1, IKBKG, GHRL, DACT1, POGLUT1, AVPR2, F2RL3, PSMB5, WFDC10A, ARPC5, PPP1R16B, APOD, UBE4A, PPP1R1C, FGFBP1, TNFRSF18, MAP1S, GALR3, AGAP2, TMEM184A, CNTN2, IDE, APOBR, INTS7, EDN1, H3C3, TNFRSF10D, SVBP, ERBB2, OR8K1, PDE4D, ARF1, APOBEC3C, SLC6A19, LGMN, PTPA, SLC39A7, SLC10A2, LMO1, POT1, DAB1, RAB38, CBS, KCNN4, GAP43, KRT33B, SERPINB13, TNFRSF25, MTPAP, YWHAQ, VANGL2, RPS9, VASP, DLL4, OR1G1, SLC25A25, IPPK, PAK1, USP6NL, DDX20, NOXRED1, CDHR2, VAV3, SNX2, SPON2, ATG4A, MKNK2, CRTAM, TRIM27, DNAAF19, PACSIN1, UBASH3B, ZNF593, NRCAM, GMFG, APAF1, BUB1B, LGR6, NTRK2, GALNT10, VCAN, DNAJB9, FER, LY96, GSTP1, ADORA2B, ADAM8, ARHGAP6, CRHBP, TFR2, ASNS, SLC6A14, TBC1D15, TENM2, HNMT, FZD3, MPO, NOC4L, ZC3H12A, TLR1, SEMA3E, ATP6V1B2, ACOT8, SMYD3, HIF1A, FGF10, AKT1, SRD5A1, LPGAT1, SHANK1, BRD2, RC3H2, ARSI, CACNG5, ATRX, TNFSF8, CNP, KAT2B, WNT8A, ST6GALNAC6, CCN1, FMOD, ABCG1, KNL1, ACTA2, H2AC8, LMCD1, CUL5, PPP2R5B, HSP90AB1, HADH, ZFAT, ST3GAL5, PSMB6, RAD51, CHRD, RGS9BP, HAP1, SMPDL3B, PSMD2, SLC16A2, TRIB3, PSMA5, GPC6, APEH, TSC22D3, PARP10, HTT, MAP3K11, PKD1L1, ANGPTL4, NFE2L1, EEF2K, VPS9D1, SPTBN5, BMPR1B, POMP, MEF2C, NME6, COL5A2, PDK4, CYCS, ZYX, LXN, SCNN1A, PSMA8, TUBGCP5, UPP1, SERPINA5, CDK17, OR52E4, ALKBH4, SYT13, SRPRB, EIF2B4, SMO, CLCF1, NRG2, RPGRIP1L, E2F4, ABR, PDE3A, ADIPOQ, SMAD3, LEMD3, ROBO1, GSTM3, ACVR2A, KIF3C, NABP2, P2RX7, COXFA4, IFT20, ITIH3, CDT1, SYNGAP1, HFE, BAIAP2, PF4, TBXT, ESD, BAG6, FBLL1, RNF212, CGREF1, FGF4, HYAL2, NEK10, APOE, PTPRZ1, MIF, PRKDC, DRAM1, OXR1, RPL10A, OMD, DRD4, PTRH2, AVPR1A, TGFB3, IL1B, SLC25A33, OAZ3, SLC4A3, ADAMTS1, SIGLEC5, HEYL, GSS, WNT16, ICOSLG, RALB, CSPG4, SYT11, VASH1, PDGFRA, SPDL1, NAB2, WDR45B, PARVA, STRC, CDKN1A, ZSCAN5C, NTRK1, DIS3L, KIF5A, TTLL1, SPC25, TAF1B, SAA4, AXIN2, ADAMTS7, NBL1, CHI3L1, CTC1, EPHA1, RASGRP4, GOPC, CLEC4A, LHX6, TMEM175, TRIM8, CALB1, HSPA5, AASS, RPL31, SRSF3, CEP57, RPA1, RPL36AL, PDCD5, HOXC13, B2M, CCL5, HSPB1, CD28, SFPQ, TMEM203, SELENOI, AANAT, TAF9B, NT5E, CREBRF, NR1H2, TRAIP, RPS28, USP17L2, POP4, CACNA2D1, ITGA11, PTPN2, GHSR, ERCC3, TC2N, NT5M, PKN3, TULP3, OR10G9, STMN2, CD177, TSR1, XBP1, SIRT2, SNW1, NR1H3, MANEA, TP63, CDK5, SALL1, NR1H4, ATL2, FGF2, PLA2G10, XRN2, NDUFAF3, CHKB, SLC40A1, TRDN, MIB1, C4B, BHLHA15, ITPR3, EPS8L1, CXCL3, PRC1, PSMD8, HPCA, SLC6A3, ORAI2, NCAM1, KAT7, SLC2A12, SIPA1L1, OR8H1, CRAT, DNMT1, ROBO2, MED1, ABRAXAS2, DYNLL1, AKR1C1, GRIN1, MPHOSPH9, FBXO31, KIF2A, CASP3, PLPP3, SLC34A1, OMA1, KLK6, RNF146, PLXNA1, HTR3A, MYH4, PANK1, COPS2, RGS20, NPC2, PRKCB, WHAMM, PRKCD, CYTH4, RB1CC1, FERMT2, CTNNB1, KCTD10, HTRA2, ITGA2B, POU3F2, IFNA14, GAR1, ATP2B2, CREB3, CDC34, CENPN, FCER2, FCER1G, ITGA5, GFAP, SLC24A1, CLDN6, GIPR, SKI, AP2M1, IGSF10, EPS8, PSMA1, RAB6B, EMP2, STAT1, ADRA2A, WNT7A, HIBCH, PTDSS2, EGR2, APBA1, GSK3B, ATOH1, PROK2, CSF2RB, BMX, PANX1, LRTM1, BBS5, MICAL1, UBE3A, DEFB1, P2RY2, LHCGR, TRPM4, TADA2B, VMP1, SF3B4, BIRC6, RAE1, CGB8, FGF23, MORF4L1, PREX2, SIAH3, SERPINE2, COL6A2, APEX1, HERC1, RRN3, ATP6AP1, HBEGF, RAB10, PPM1B, SP1, WNT3A, SPARC, HMOX1, JUN, CTSH, SLC7A11, ATAD1, MYBL2, BPTF, CTDNEP1, PCM1, RPL36, ENOPH1, XRCC5, MAP3K2, CHP2, CAMK2A, UCHL1, SNX1, EPOR, MMP14, DGAT1, MFN2, SNX4, NEIL3, CCDC8, MMRN1, PRRX1, CEBPB, RASA4B, SYCP2, CDK19, MKKS, SLC46A2, GDF10, TEX101, RPL23, HNRNPK, IHH, HSP90AA1, KCNK15, IL1A, UBIAD1, WWTR1, TULP2, GAS2L2, UGT2B17, USP13, TMED7, SGPL1, SERINC2, FGFR2, ANKRD27, KIF24, PKP2, PSMB8, PAH, SLX4, ACMSD, CASP1, SLC17A1, PSMD10, TIRAP, LRRK2, FCGR3B, SLC26A5, NUFIP1, EZH2, GZMM, MTREX, CXCL12, RPTOR, CIMAP2, IFT140, GPHN, CHTF8, TERF1, HLA-G, GATA6, MCM8, ATP1A1, RNASEL, TAOK1, INSL3, MMP9, PIK3R6, CEBPE, POLG, MCEE, PIK3CG, STXBP2, BMP6, KCND1, TRPM2, RAB22A, VAPB, PML, KISS1, COL4A3, SLC36A1, DDR1, RUNDC3A, DNAAF2, SETD2, PENK, IPO9, LHB, OR4C6, MYD88, NDUFA1, SRF, H2AC21, TIMM8B, IL23R, ISL1, SATB1, HLA-DOA, OR4F6, PSMD12, HDAC4, IFNB1, UBE2D3, TRIM28, WNT7B, ANKRD2, PLA2G4B, SPA17, TUBGCP2, DDR2, RCC2, DVL1, IFITM2, OGDHL, UGT1A10, LRRC4B, OVOL1, P4HTM, SPNS3, TGFB1, GNAQ, ZHX2, MBP, FN1, EVC, USP22, MRPS18B, GLRX2, ECH1, DOCK8, POLR1F, CD86, SMC6, IKZF1, ARHGAP35, NFATC4, CD276, NMI, NUBP1, LEF1, HLA-DRB5, HAX1, CHM, SH2D3A, SETD3, FGF3, CAMP, NOD2, CDC5L, PTGER4, NADK2, BMPR2, PROM2, TUBD1, FYN, ICE1, GOSR2, CPLX1, NEBL, HEY2, CCL3, IRF4, RNF41, GMIP, NRP1, PRLR, CREB3L4, MTG1, RTP3, TTK, GPLD1, CTDSPL2, PTGES, ARHGEF18, VKORC1, CDC42SE2, SFRP1, PDGFRB, HRG, MBL2, RPS8, LIN28A, NCK2, ST6GALNAC2, IDI2, DLG4, SCO1, ATP2A3, RXFP2, SCFD1, NUP107, DXO, LILRB1, GRB2, VPS28, UCP2, MEPE, HSF2, APOB, DHTKD1, ADM, MRPL12, NRF1, GHRHR, PKNOX1, AP3S1, KIF25, FGF12, CDX2, CCL8, CYP27B1, EXOC1, STAT3, TERT, CFTR, TBX19, CARD11, SSH1, YBX3, PACSIN3, SGCE, APOBEC3G, CD36, SDS, AMPD3, RNF207, AIMP1, TLR6, PDZK1, FZD2, UBE2A, DUX1, APOC3, SYTL1, GALNT5, KALRN, GTSE1, RXRA, PLCB1, RFFL, ERBB4, CCL16, CYTIP, TLR8, PCYOX1L, VCAM1, ATP2B3, NEUROG3, TAC1, UBB, VAMP7, DPYSL3, ACSL3, TMEM161A, HTR2B, NDUFS8, MRPL3, SEC16B, SMARCD2, FOXE3, SOD1, SNU13, GALR1, FEZF2, WNT10B, PTPN11, MED13, HNF1B, PREX1, FBXO9, CDC40, RPL38, SPTAN1, SLC7A14, NUPR1, SLC2A13, PIBF1, ATP4B, CHMP1B, ATP5F1D, COX4I1, SLC3A2, STAB1, DEFB103B, AURKB, DNMT3A, ACTN2, HOXA11, DUSP22, NF1, TMEM240, DDX3X, STK11, JAK2, TCF25, DTD2, LIF, CAV1, TBX3, AKAP4, LPIN1, PSEN1, DSP, PASK, RET, ACTB, PRSS37, SH2B3, AMACR, RNASE8, DHCR7, BCAP31, GSR, BET1, KCNE4, HNRNPC, HSPA1A, RPL39, NFIA, KCNB1, ABCA4, ETV6, EPHA7, KLRC4-KLRK1, GNG12, RASGRF1, TAL1, APC, RPL13A, BICC1, GRIK5
Column: pone.0200003.s006.txt--Unnamed_199

Genes (779): HEYL, GK, CARD9, OR56A3, PKD2L1, HOMER3, TGFBR2, PKIG, RAB11FIP5, PINX1, SEMA3C, OPN1MW2, DHCR24, PPM1G, ATP5MC3, TAF10, AKR1C3, SERPINA3, PCLO, ATP6V1D, PRKCD, CATSPER4, YWHAE, OBSCN, CXCR4, TRAPPC8, CNTD1, NRBF2, FABP4, IGFBP5, DUSP22, NBN, GAPDH, DPM1, ATP5F1A, ATRX, SLC7A1, DISC1, SARNP, ANO3, PAX6, OSTM1, TMEM259, FGF9, TYMP, TFCP2, ZFYVE1, LCK, SYT3, TMEM225, VPS36, RALA, PPARG, MTRR, IL11RA, RAD51B, IPO4, GHRL, AGRP, PLA2G5, PICK1, CSNK2A1, FUZ, POLR1G, IST1, JUN, RPE, PBX1, ZNF706, PEX3, PAM, ATP2B2, RAD51AP1, MACF1, FEZ1, DERL2, FABP7, CAV1, HMGCLL1, SRPRB, ATP5PB, CCL7, SDHB, POLR2J, TNFSF10, DMRTC1B, ZCCHC8, U2AF1L4, IQUB, HAT1, GATA1, BRD4, TREM2, MAP3K2, GSX2, TCAF2, CYTIP, GBF1, MYOC, CARD11, BMP2, POLR3A, SART3, EDNRA, ITGA2, H3-4, ERAL1, PDE6B, NCK2, SLC38A10, PSMD8, SLC10A1, CYCS, P2RX7, ICAM1, GABRB1, FER, CILK1, COL3A1, RAVER1, AKAP4, SLC38A4, VIL1, CPS1, KCNN3, SIRT4, TAB2, SYNGR2, AP1M1, TEFM, APC2, DRD2, CILP2, NELFE, CDK5RAP2, EIF2S2, PDZD7, SYNJ2BP, MCM5, SLC6A3, KCND3, CSNK1G2, SERPINE1, PKP2, TRIM5, PTPN2, NANOS3, GPX1, MSTN, TWSG1, BBS2, NTF4, PDE7B, TBX18, OLIG3, VHL, PSMB3, PLA2G4D, BMP5, MEX3C, HAMP, TNIP2, RNASE7, AIFM3, CRLS1, HES6, SLC9A2, CTR9, ANOS1, CXCL16, UBR2, STOX1, PPP1R12A, THY1, EPHX2, PAFAH1B3, TRIM37, LACRT, TOMM40L, DGAT1, AHCTF1, RRP8, TSPAN12, GJA5, WFDC2, IL7, TET1, LMAN2, MUC13, PITPNA, BRD1, STX19, OLFM3, RALGAPA1, AFG3L2, MBIP, PRKACB, NPR3, L1CAM, WDCP, MAP2K1, GALR1, EPHA3, MOCOS, CCL3L3, TUBB3, NEUROD1, PKD1L2, EVI5L, GCLC, PRDM13, SEMA4A, ZNF326, MYO1C, HOXA3, LRIG3, PDZK1, ROBO4, TES, PPP1CC, HLA-DRB4, GRIK2, BAZ1B, WFIKKN2, SCN3A, RIDA, HCK, SMO, OR8K3, MYH2, PSMB4, CCL19, LIN7B, PKD2, SKA2, MYH13, BRS3, IFT54, STK26, CERS4, PKP1, NANP, JAK2, TEX14, KMT2A, FCER1G, SETMAR, H3C11, CSPG5, PAX2, KLHL26, RFWD3, UBR4, BCL2L1, SLC40A1, PYGO1, PCDHGB5, WNT3A, EIF3E, MBTPS2, SFRP5, PRPF19, TIMM10B, PDGFRA, DOCK10, LAMB1, CD4, SNX33, IFNL3, OCLN, NOD2, NNMT, TSPAN9, RCC2, SHARPIN, CD9, SGK2, GPM6A, POLE, TPM1, COA6, NTS, IL13, PGAM4, ZSWIM2, AURKB, PRKCE, ARTN, NOS2, IL33R, DMTN, ABCB5, CEBPA, HTR1A, CLEC3B, ACADVL, ARID1A, CHMP4B, SPAST, NDUFA13, SLC22A6, CORO1A, NAGLU, SUZ12, INSR, HLA-DRB1, SOD3, GPAT4, BUD31, P2RY2, H4C6, IL6ST, BCL2L11, NPHS2, PDE4C, RAB22A, EGR1, APCS, ROBO2, NEUROG3, SYF2, PTGS1, LILRB2, RIMS1, FLNA, CRY1, CDKN2A, PROK1, PRDM14, SFN, MOG, YES1, TNFSF11, PSMC6, SCGN, HLA-DQB2, RAB6A, PTK2B, DNM1L, RPS28, TAOK1, INPP5F, VASH1, CUL3, PMM2, NEB, CD74, SIRT1, S1PR1, POPDC1, PLD1, IWS1, ERCC6, ZFPM1, UBA52, OR51F1, PYDC1, NEK1, CLCN3, TADA3, SLC39A14, RIT1, FANCM, SLC9A4, FBXO32, BIRC7, PRKG2, MYO9B, CCNB1, PRCP, ANK2, EPHA1, NOTCH1, KMT5A, CAPZA2, RPS11, ATP11C, ISL1, PRKAR1A, IFNAR1, GC, PNP, GNAI2, NR1D1, SCFD1, TLN1, TSR1, CD3E, SLC6A4, CTNNA1, LARP1, CMKLR1, RPS29, RPL11, POU1F1, ARRB1, BTRC, MAP2K4, CPEB1, HERC1, PDGFB, TERB2, TCIM, UCP2, PSEN1, NKIRAS1, RAB11A, PSMC5, KCNIP1, PLPPR5, UGP2, BUB1, GATAD2B, FGF8, PCNA, SUPV3L1, TP53INP2, MAPKAPK5, RMDN3, ONECUT2, CD1D, CPQ, TAF1A, SLC7A11, SLC4A10, ABCA7, ATP5IF1, PFDN4, NLN, RNF121, STX3, CAMK1, BLOC1S3, RNF6, ATP1A1, MFGE8, AURKC, IRAK3, NPAT, LGALS3BP, H3C2, NOS1, OXT, CARMIL2, BAD, INPPL1, OGFOD1, TOMM5, LRP1, ANXA13, GNG2, NUP155, F2RL3, LILRB1, NMI, POSTN, SERPINF1, MAPT, EDNRB, TMOD2, NACC2, FGF23, MAP3K5, DNAH1, MAP3K13, GREM1, ALDH5A1, TRPS1, B4GALNT1, ESR2, ARPC2, NEMP2, RCC1, OR10S1, NES, ANK3, SP1, HSD17B4, EIF2AK4, GIPC1, GRIK4, KLHL3, MMP13, NDUFS3, TNFSF18, AKAP6, NLRP3, PTEN, ADK, CCL2, GFOD2, WDTC1, PRKCZ, CAMKV, CCNF, FKBP15, TNFAIP2, MYO15A, TAB1, ACTN2, CNOT3, UGT1A9, BAMBI, TNXB, SLC32A1, RHEB, ATP5MC1, NPHP3, YWHAH, CD36, COLGALT2, WDR43, WNT1, POU4F1, ACOT8, NDUFB5, DNAAF4, APC, SLC34A2, SHH, CD86, TBC1D16, ASAP2, SGCE, CNNM2, VAMP7, DNAH7, UBL4B, MDM2, DNAI1, SNAP29, NUP85, GPAM, MYO1A, MRPL53, S100A11, ZNF207, PRDM6, LINGO1, AXL, FIGLA, IDE, NCKAP1L, LRRK2, NMNAT2, POU4F2, OXTR, CXCL8, PSMD10, EPM2A, TBX20, TRPC7, CHRM2, ESR1, UMPS, ARF4, MED7, GNAT1, PROK2, MZT2B, RASGRF2, CXCR5, RRBP1, MEI1, MYBPC3, SOX11, NFKB1, LYNX1, GAL3ST3, CYP2F1, RPS21, ADIPOQ, TBR1, LBR, SERPINB2, FN1, COX8A, OR4F16, FOXP1, IL5RA, CHD4, FIG4, NUP205, MACROH2A1, NOBOX, MAN2B1, SYK, SNIP1, CTLA4, INTU, ZC3HAV1, EFEMP1, PLXNA2, TOPORS, IL4, RAB21, RPS6KA4, ETV4, USP5, IFNB1, SOX4, CKAP2, PITX2, PFKFB1, PDIA3, PEX14, ZNF675, TGM3, FLCN, PET100, HDAC9, KDM3A, HBS1L, ARCN1, NTRK3, F2R, CAV3, NRBP1, TWIST1, PKD2L2, UNC93B1, THRB, LIN37, ARID5B, GMDS, SLC25A20, PSMC1, SLC12A1, SEMA4C, ANAPC15, TBC1D10B, RAP2B, PIK3CG, MACROH2A2, NDUFS6, SNX15, IL11, SOCS1, CACNB1, UBB, ADCY7, ENTPD4, ERRFI1, NCS1, INO80, AUTS2, CDKN2D, WFDC10A, RNF4, LRRTM3, HOXC11, CRYAB, MAP1A, WNT10B, MEN1, CRIP1, CAMK2B, UNG, COL25A1, CUZD1, CR1L, LUM, HSH2D, SLIT2, SNAP25, GDF7, PGLYRP3, VKORC1, DBT, RPL26L1, RAPGEF3, CX3CL1, DEFA1B, USP3, SRI, FIBP, CNOT1, KCNK15, KIF5A, FYN, TNKS, PRKN, OR6T1, HHEX, SCNN1G, SMARCD3, CNOT6, CIRBP, LIPC, KNDC1, TBL1X, ERCC4, DENND5A, PSMA4, G3BP2, PDP2, SREBF1, UCN, C4B, SHMT2, IL6, RPS9, PXYLP1, EIF3A, PSMF1, HNF4A, FEN1, CCN2, WNT2B, PTPN3, FOXI1, FBXO43, GOT1, PSMB9, SCTR, NUP62CL, KCNH2, ADNP, RAD51, KIF5C, CCAR2, TMEM39B, RNF25, SNX5, ATP2B1, MLH1, ABCB9, AGPAT3, HYAL2, XCL1, RPS13, ARL1, ERCC2, MST1R, KLHL1, SLC30A8, OGN, DRD1, RBMY1F, RORC, MYL11, HGS, EIF6, FBXO44, HPR, THOC1, E2F6, STX4, LMTK2, TIAM1, RPL23A, AGT, CLN3, ERGIC1, OR4S2, COA8, PKIB, STXBP1, MTF2, GP1BA, AVPR1B, ACSL4, ATP6V0D1, PKLR, SRD5A3, OR2AJ1, MYF6, AMER3, SPCS1, SLC2A2, CCR8, TYMS, JAK3, NDC80, NPAP1, MOS, ASPM, WNT3, STAT1
Column: pone.0200003.s006.txt--Unnamed_200

Genes (771): IRF1, SSTR5, PSMD13, HNF4A, CENPN, ACTC1, ANXA1, FGF10, TRAF2, ANPEP, NLRP3, RORA, TH, KCNN4, COL8A1, TRIO, POLR2C, ASIC1, CA7, FOXA3, BIK, CXCL10, YTHDF1, BTG2, BAMBI, RBPMS, PTPRN, ANXA4, NCALD, NPM1, LMOD3, CD3D, STBD1, H2BW2, TGFB3, MATN3, HOOK1, H3C3, TIMP1, RPL22L1, KCTD13, RUNX2, BMPR2, ADRB3, MAST2, MYO16, SFRP2, TNFSF4, RAB11A, NR0B2, HDAC1, TMED9, ATP6V1B2, KDM4A, SIX4, COL4A3, DVL1, ZIC3, STOX1, FOSL1, ZNF282, HMGB1, CLEC9A, PHB1, HS1BP3, PAX5, TSLIG2, NUP93, RPS4Y1, APOA1, NUDT16, PGLYRP1, CEP135, PPT1, NRG4, INCA1, SLC27A4, EDEM2, ABCB6, PLA2G4C, SOX17, IBTK, C2CD4B, CSNK2B, RXRA, SMAD3, POMZP3, STK4, XPO1, RILP, TBX2, BTRC, CDC42EP2, ARNT, ZNF185, STAT3, HOXD3, RBM20, IFT57, CPNE6, STK39, SLC44A1, CBLN1, GATA6, UPP2, RB1, GRHL2, ARHGAP31, CAV1, C5, GLT1D1, MRPL44, SMAD2, ATP2B1, NPPC, H4C12, FOXO1, FFAR1, MCM3AP, SMO, GATB, CXCR3, C1orf210, GEN1, POLD2, WIPI1, MAP3K3, PRKAG2, SLC4A11, BMP5, THRA, SEMA3A, BABAM1, BCL11B, HSP90AB1, S1PR3, PRKCZ, ITCH, TFAP4, STX7, POLD4, PSAPL1, CPSF6, TREX2, CLASP2, GSK3A, OOEP, NMUR2, OR6T1, PDCD6, WIPI2, ARHGAP33, PEX6, ARF6, KIFC2, PDGFRL, PSME2, RARG, GGTLC2, STAG2, NOMO2, CUL1, APOBEC2, CTTN, TNFAIP3, KIT, MRPL51, NOG, HAVCR2, PIK3C3, CXCL1, SLC2A10, CCDC78, TPP1, SLC26A5, RPL13A, PLG, SIK1, HLA-DRB1, ITGA3, ADCYAP1R1, ZNF506, SDC3, HLA-DRB3, BORA, PLXNB2, SOX8, KCNK6, SNX9, KIF16B, COQ8A, APTX, TERF2, HIPK2, AK3, OR10H4, NSG2, NSMCE2, PAK1, SRPK2, CABP4, HCN1, KIF5B, LRRK2, MAPK12, STAB2, UROS, MAP3K1, TRAF6, SEMG2, WNT5A, SLC6A12, CLIC4, COBL, SEC61G, MPC2, GH1, ALDOB, TBC1D10C, TCHP, RRAS, DSC1, PPFIA3, CLIP1, PSMD6, STAT5A, ESX1, PTPRD, GCC2, TRIM24, KRT5, TFAP2B, BGN, MUC13, CDH11, PSMC2, POLR2D, APP, KCNG2, TXN2, NR4A1, CRHR2, SHC1, CHMP2A, P2RX3, USH1C, TGFBR1, KCNJ14, ATP6V0A1, HOGA1, DDR1, CACNA2D1, CLU, NUP35, ACSBG1, RRAGD, LDLR, ARHGAP32, ACTG1, CSNK2A2, DRC1, LRP8, ABCG4, LATS1, GREM2, IL10, CACNG8, CTCFL, ANAPC4, RGS2, HNF1B, ADAMTS4, NUP98, INPP5B, SAMD8, ARSB, SSTR3, LRFN1, FOXN1, MECOM, SLC4A10, GAA, KRCC1, CD300A, KCND2, JAK3, IFNA16, RANBP9, PAFAH1B2, SH2D4A, SNRNP200, RAPGEF3, DNAAF1, PMPCB, SAV1, SPHK2, DGAT2, ERCC5, RASA1, PIN1, NDEL1, REL, CEP170, LEP, PIRT, PFN2, ATAT1, REG3G, HACD3, SRF, AURKB, TBC1D3B, INPP5E, PPFIA1, STX16, CRADD, NSMCE1, PRKCB, FBH1, TBX5, PYDC1, MTOR, NUP155, PFN3, BTK, HOXC8, RAB7A, LRRC15, TNFRSF13C, BBS7, KCNH4, CD3E, CRHBP, TEX12, SLC39A5, SNAI2, ADCY5, STING1, CDH1, DUSP5, IDO2, CDC25B, TACR1, HCN4, ATP6V0A4, P3H4, NDC1, INPP5F, PRDM4, RIN3, SYPL1, P2RX1, ARID1A, LRRC19, WAS, NT5E, WDR77, WASF1, AXIN1, IL1RAPL1, RNF20, SDCCAG8, NUDT3, CX3CR1, ATP2B3, CEPT1, SLC25A11, RNF17, ZAP70, PSMD7, MMADHC, MAP3K13, TP53, OR8J1, PLK1, TSG101, DNAI1, DIABLO, ARHGEF2, ABCC1, MYH9, FBXO45, BCDIN3D, LTA, FES, GPR21, C4A, IL17F, LLGL2, CCL16, ITIH6, EQTN, ADIPOQ, RCN3, XCL1, SHC3, SLC16A7, PGLYRP4, MALT1, SRD5A2, RAB11FIP2, GOLGA5, MIA3, RARA, DHFR, NMNAT3, DGKI, TEC, CD14, BBS5, RHD, PPP2R5A, MT1G, WNT7A, ACOX2, PSMF1, NFKBIE, COL7A1, CPEB3, PIK3CG, MYO6, UBE2U, ANGEL2, EPC1, FIG4, MEFV, TSHZ1, PDGFC, SLC2A4, BCL2, RNF31, AP1AR, THBS1, GPLD1, NCKAP1L, MGAT2, CYP4X1, TRIM11, VNN2, UGT1A1, IDO1, F2R, GNAT3, PPP1CC, FAM20B, HAND2, CCNH, ANGPTL3, ROM1, SPINK14, SFN, RPS28, GUCA1C, H3C11, MAP4K2, DDX39A, ZMYND11, FBLN1, HSF1, MAPK3, GET4, ABCA3, TLR3, HTR5A, TBC1D15, COL4A4, ANXA7, GOLGA2, MGARP, SLC7A6, UBA52, OXCT1, CTPS2, FCHO2, PTHLH, RPL7L1, UBC, PINX1, IFNA13, PREB, BMP10, FASLG, FIS1, CDK5, KCNB1, FGF13, DDR2, MBD4, PDZD11, SARDH, STAM, DIRAS1, ZNF189, NOS1, GOLGA4, HLA-DRB4, RPS20, SLC8A1, COMT, PLXNB3, CTRB2, FIP1L1, BYSL, ITPR2, CTNNB1, TNMD, FGF8, PTPN5, HNRNPK, BHMT, TBX3, ALDH3A2, SRGAP2, RUVBL2, AP2M1, CORO1A, RUSC2, KCNMB1, GPC3, PPARD, PRNP, ILK, FYN, SFR1, DUSP1, ARSL, SUFU, RRM2B, HEYL, SLC27A1, PDE4B, PML, ABCA5, VAMP2, SMURF1, WASHC2C, TPR, CYFIP1, CRKL, PRICKLE1, PTPRU, SNX20, NTN1, PSEN2, CALCRL, BSG, CASP9, B3GALT4, PCGF2, B4GALT1, SCARB1, GLI3, TRHDE, KCNT1, BIRC6, CETN1, MRPL16, PFKFB2, COLQ, MYOC, EGF, PACS1, RPS11, TTC17, KCNK18, GAS2L1, GDF7, P4HB, NKX2-5, GCK, RAMP2, PODN, LCN1, GZMA, ALOX15B, NDUFAB1, EPHA4, TDP2, SLC35G1, NHERF1, ZNF354A, MAPK1, PHYH, NAGS, MIB1, RET, NFE2L2, IRAK4, PRKCE, SWAP70, VAX2, PARK7, CYP2C9, CSK, GRHL1, LPAR1, NCOA5, IGLL1, XBP1, FBXW7, CDON, DLG5, C9, NRBP1, MYORG, FOXN4, FUT1, COG5, ATF5, KCNA5, SNIP1, SLC25A24, CETN2, ACO2, CD44, NDNF, ALS2, MRPL30, CHD2, EPOR, RIMS2, DCLK1, RFC2, RAD51, ZBTB16, SOX11, CELSR1, PDGFB, PQBP1, PSMB7, SEC24B, SOS1, CPNE1, GATA1, NDUFC2, TTC21A, STRN3, GLYR1, MTERF4, IL2, OR10S1, TRAF7, SNX4, GPR52, UGT1A4, TWF2, AXIN2, PTPN6, MRPL35, RARRES2, IL21, SLC39A10, UGT1A3, UMODL1, PRKN, SOD3, CREB3, SIN3A, LPA, CD86, SERPINA11, PPP1R13B, TAF8, TNFRSF18, PPY, AP1B1, KAT2B, CHORDC1, VPS37B, SRP72, SLC8B1, ITGA8, AVP, HOXA9, RPS10, RNF115, OR51B4, LIPE, BACH2, IFNG, TENT4A, DHFR2, EIF2AK4, SPI1, MGST1, KCNQ1, KCNH1, CADM1, PLPP1, ABL1, SYT4, NOTCH1, COL1A1, CDC42, TMEM185A, ASCL1, MYBL2, CENPH, PIF1, TSPO, GLRA2, PSMB1, NUP214, OR4S1, SCARB2, NDUFA13, HTR3C, ATG16L2, TSPY8, SLC17A6, NOD1, ARG1, ZSWIM2, PIK3R1, PRM3, KRTAP20-3, GH2, EXOC4, TIMP2, OTC, PLEKHA1, TBC1D8, TNFRSF4, AGPAT4, EFNA2, STRAP, RIPOR2, PCK1, PLXNA3, PPP1R1B, PRKCI, ERP29, MELTF, SYT16, B3GAT3, PKD1L2, SLC27A2, RAN, OR10A6, ATP1A1, F12, NSD3, NRL, APOC3, PABPC4, TLR9, CLDN4, DPP4, COX8A, SEMA3G, STAT1, MC1R, OR11G2, FMNL2, SYNGR3, RELB, OS9, KLC2, ATAD1, SORD, PROK2, EBAG9, SEMA5A, CEBPB, DCAF6, IKBKG, HAUS6, UBASH3B, SLC9A3, APOB, NEDD1
Column: pone.0200003.s006.txt--Unnamed_201

Genes (779): MECR, CYP27A1, TMEM176A, LCORL, CCNE1, EIF4ENIF1, GUCA2B, FOXL2, PLN, PPARD, PTEN, TRIM3, KLRC4-KLRK1, ELOVL2, ZFP36L2, SLC22A8, SYT16, PLCB3, MUC13, GGTLC2, CLNS1A, CBY1, SMARCE1, CYP3A43, PIGZ, RPL41, DPYSL5, IL1RAPL1, IL23A, FIS1, AQP1, AK3, CHRNB2, PTPN22, CTNNB1, ELOVL5, CCL7, LAMB1, IL20RA, TBPL2, SNX9, NT5C1B, MYO18B, SIRT1, MYH9, FOXD1, GPR15, SOHLH1, ANO10, TMEM70, CD27, TNFRSF13C, TRIM26, AP3M2, PRKCD, TIMM44, SPOPL, FTCD, TNFSF14, TM7SF2, CST9L, FOXO3, DUSP9, MRPL22, UPF1, ARRB2, DEFB127, TNFRSF11A, SRF, SHPK, MRPL46, ATP6V1G2, POU3F4, MYLK3, MT4, DDX60, STOM, KIF23, RPL27A, PRKRA, NPFF, KLHL20, RIMS4, CDKN2A, BCAR1, KPNA5, TEX101, REG3A, NRF1, GNAI1, RET, FBXO5, ATP6V0C, CCN2, P4HB, VEGFB, HOXD13, OSBPL8, GPI, CLU, GTF3C2, PPARA, DBR1, NPHP1, OR4X1, NRP1, SLC22A15, OPRK1, ANO3, MEN1, AVP, PRPS1, ZEB2, PDGFB, RAN, THRA, MTHFD1, CPB1, GJA1, MIPEP, ENY2, RPL37A, HECTD3, NTRK1, CUL9, UBA6, F2R, CHRNA6, ETV4, RAB35, FGB, NR1D1, PGAM2, PKD2L2, SFMBT1, H2BC17, FGF10, PIGO, TTN, SMAD3, NUP58, STAT6, GAL, PTN, IFNB1, METRN, PAM, MCM10, PLCZ1, IRF6, CYP1A1, GPSM2, PAQR7, SLC5A3, OSR2, FGFR3, OXCT1, ESR2, ANG, ARL8A, KIF22, UBA52, UNC13D, PARK7, SIGLEC12, TRIM29, FGF21, GATC, KLK6, TOB1, VSNL1, CNP, TNFSF18, JTB, DHPS, THG1L, SNX19, SEMA6A, HNRNPD, TFAP2B, CALM3, KCNQ1, DNMT3A, SSTR2, ARAF, TAF2, STAR, AP1M2, IFT56, STX4, IGF1, CPOX, CUL7, IKBKB, RBPJ, TGFB1, RAB17, LEPROT, LCP1, CD59, CCL5, NBR1, GPD1, ATP10A, VAC14, CD9, HERC6, CDK5RAP1, MAVS, NUP214, CEP290, MARCKS, YKT6, OR4D5, RILPL1, PLA2G2A, RTP1, CD24, MBP, CHRND, FLT1, RAF1, CRIPTO, GRK5, TOP2A, VEGFA, IL18BP, NSMCE1, GABBR1, HNRNPA0, TRPC3, HDAC5, PTPRN, INPP5A, HCRT, SLC22A6, SNRPD1, PAFAH1B1, SGK2, KCNB2, INTS5, SFRP4, MAP3K7, TCF3, EPO, LDB2, KCNN3, ING4, IBSP, PLK2, NOSIP, TUBB3, DHRS7C, NUMB, MRPL39, RALB, CD5, FGD3, KITLG, GREM1, ZNF714, CCNY, IDI1, G3BP2, MED31, COL1A1, RELA, OTC, ACHE, TFAP4, SPRY4, JAG1, RBP3, NDC1, FUT1, CCDC40, LBR, MAGI2, FCER1A, HACD3, CENPW, MKKS, FIG4, MSN, ACTR3, BEND6, JAGN1, SAXO1, RGPD5, CYFIP1, RASAL1, IFT54, ACVR1C, DDX6, ELF1, COX19, FGF3, RPE65, OR51E2, ATP5F1D, CD274, E2F1, C3, PDCD6IP, PASK, FOXE1, RPS6, CDK5, ADCY8, CCN4, NOS1, TBC1D32, PTAFR, COPZ1, PCDHA9, BMP4, RAB27A, MIF, HMGCLL1, WRN, IL13, MAP10, GPATCH1, ANXA5, CEMIP, PYCR2, NUP88, KCNMB2, MTG2, GPAM, SHH, LRTM1, HOATZ, TBL3, ARFGEF2, RAB9B, ACOD1, AOPEP, TRIM40, ERCC6, KLHDC7A, RDH13, CTHRC1, RAB6A, SERPINC1, EXT1, SLC25A52, TAF1, GRM8, TCF7L2, POLR3GL, CORO1A, UBTFL1, NPEPPS, SLX4, RARA, UBE2A, TNFSF11, CEBPB, MIP, CNGA1, FES, KIF2B, NEDD4, RIOK2, USH1G, CAND1, FBXW5, SELL, HDAC6, SNAP91, CHRAC1, TMEM102, C5, SYK, MSH2, DVL1, MRPS21, SENP2, SYTL4, ADAMTSL5, INPP4B, MVK, KIR2DL1, ABCB8, TRIM67, ACTR2, CCL3L1, CTSL, LEF1, PURB, TSGA13, BID, PIPOX, GNB4, POLQ, FGD1, RNF152, LPAR2, HERC3, ZNF354A, KIF9, IFNAR2, STT3B, ADRB1, MYO5A, DRD2, GP1BA, GDPD5, ST3GAL1, ANAPC10, WARS2, SERPIND1, CCDC141, GATA6, HLA-DRA, SLC25A25, RAB11A, EFNA2, ZCCHC24, RAD21, PTK2, PREX1, NCSTN, BMP2, SYP, NR4A3, TRIM55, KRT18, NUP155, BLOC1S2, PPP1R15A, SNX25, DVL3, GAS6, TNFRSF10A, EDEM1, IL1A, INSM1, SPHK2, H4C4, TIAM1, MYH2, PSMA8, MYO1G, FN1, SETMAR, CASQ1, NOSTRIN, WASHC2C, CD3E, PHOX2B, SUN2, FUT7, CDYL, TRIM6, AVPR2, CDK2AP1, HLA-DRB5, CASP2, RAB21, ZFP57, SP5, FUT8, AGXT2, ZFYVE1, EIF2AK3, NGEF, OR1K1, RGS4, NMD3, HMG20B, RPP21, ANXA8, FGF7, CHMP4B, SOX11, SDHAF4, TNNI2, TSN, RPS27, CHN1, RPS11, FMN1, SHF, ADAMTS13, HLA-DPB1, SFN, OR52M1, FIGLA, ABCA9, CAMKK2, NPM1, HOXB3, PIH1D1, VAX1, PRMT1, PPP1R36, HOXC11, PYGO1, IDE, CD276, ZC3HAV1, ZNF281, QKI, SEC24C, EDNRB, NOTCH1, SLC1A2, SEZ6, CTSW, GFAP, FADS1, BNIP3L, ADGRB3, RPL10A, HMOX2, ATXN3L, GSDME, PHF6, COL6A1, UBL4A, ADPGK, NPHS1, MPC2, VAMP7, SLC22A3, PSAPL1, NEDD4L, IL26, KIT, PFKL, FGFRL1, MTPN, PHYH, NRXN3, MDM2, PKHD1, COL6A5, SKIL, CACNA1D, BRAF, ISG15, OSMR, FURIN, PLCB2, LAS1L, ALOX5AP, AHNAK, B4GALT5, VAMP3, GJA5, WDFY3, RACK1, TRPV6, GRIN3B, CPNE1, TSPAN10, CHORDC1, ABAT, STX1A, APOB, PAX2, RASGRP1, BGN, SLC34A1, PIK3C2G, PDGFA, PDGFC, GLI3, APOL2, FZR1, ZBTB20, SPN, OSTM1, MRPS26, MCOLN3, CNKSR1, AP1AR, AKT1S1, CHST4, GABBR2, SEMA3A, SLC47A1, SMYD1, SCARB2, PIK3R2, RICTOR, HIC1, TRIM34, HSPD1, CTSG, TNKS2, PCNT, PSMA1, SIX2, TBC1D20, LAMA5, SNRPB2, DTX1, MAPT, PLK1, RFX1, PGLYRP3, CENPI, CACNA1C, CYP17A1, KIF1A, KLHL40, CACNB2, ARHGAP23, SHTN1, CCR1, GGA2, FBXW7, CCL2, FOXP1, EIF2AK4, DYDC1, ADGRL3, DNAI2, OXTR, PCDH17, BTC, AQP4, S100A9, EIF3B, UQCRFS1, SLC39A4, GRIN2B, ADRB3, KIF2A, SLC16A12, DAB2IP, AURKA, MSX2, RAB14, RAP1GAP, NUP188, ENAM, SLC37A1, NPC1, APOA5, ITPK1, MC2R, PDCD1LG2, TRPV1, TSPY10, LAMP2, DBNDD2, FGFR2, AGFG1, LPXN, CKMT1A, KLHL25, IL24, TBPL1, KCNJ4, IGF2R, CCNT1, TOLLIP, UBE2N, RHOG, VLDLR, DCHS1, ENC1, BAIAP2, HLA-DRB4, KLRD1, GNAQ, PID1, ERCC2, MBD3L4, PPY, TICAM1, NECTIN1, THBD, MLKL, CDKN2D, SPI1, GZF1, SYT17, CLEC6A, CHRNE, EGF, SNAP23, ACE, DAB2, SRRM1, OR2G2, OR56A3, CASR, UNC119, DSP, PXDN, CDY2B, ATP6V1E2, KCTD11, TOP2B, FIGNL2, ARPC4, APEX1, RAB7A, GMFB, GPC4, PPIB, IPO5, TNFRSF1A, ETFDH, RDH16, DMAP1, HYAL3, PRKX, CDK5RAP2, RAPGEF2, H1-5, ALDH3A2, ALDH7A1, IHH, TH, CHRNA1, CXCL5, GOT1, CA14, ARSL, GRIN2C, SMARCD1, WDR81, PPP3CA, PRDM16, CD34, UVRAG, SP7, TMEM8B, SOCS1, SPANXA2, PKD1, SDC3, HES1, WFDC10A, C6, XRCC2, TRAF6, AIF1L, NUP93, ZNF641, HMOX1, CMPK1, TNFAIP3, GRK2, B4GALT4, HAP1, HMGCR, TNFSF9, DERL3, CLIC1, OR8U3, RASA3, DNAAF19, MSTN, SOX13, TUBGCP2, ZHX2, SEH1L, FGF5, ANAPC11, RCN2, ITGB2, B4GALT2, ARHGAP24, TMEM107, RSAD2, TMLHE, GPC3, SEMA3F, TRPV4, RNF6, PTPN1, LRRK2
Column: pone.0200003.s006.txt--Unnamed_202

Genes (773): MICALL1, PRAMEF22, SNRPG, CLEC4C, AIFM2, AUNIP, FCHO2, SASH1, CYP1A2, OR4S2, PTPRK, SPTA1, GTF2H5, RPGRIP1, CARD16, KIR2DL2, TRPV6, PRKN, SHANK3, COL8A1, PTTG1, FKBP6, OR5M3, ASB13, LAMA2, MAPK9, TWF2, CD86, SMDT1, SLC25A25, SPINK5, OR4D5, ATP4A, RAB5A, EXOC3L1, KCNS1, PDGFB, GNG8, HIF1A, DEFB106A, PLA2G2D, TGFB1, NOXO1, SLC6A19, GDF3, OPLAH, FHL2, ATP2B2, PACS1, NOTCH1, GRIK5, MALT1, SWI5, ATG4C, KCNS2, IL18R1, CCL24, S100A13, DMRT1, GRN, SDF4, IL18, RAB31, HOXA11, PNN, H2BC3, EPS15, SH3GLB1, PLXNB1, HAVCR2, CACNB2, ALG5, UPRT, CTCFL, HSD11B1L, ABCB4, CXCL11, DCSTAMP, ACACB, RBBP4, GP5, SUDS3, FCN2, NFE2L1, NUP98, CENPI, NIPBL, ATP6V0D1, CPEB1, VCL, SLC6A17, DHX33, PIP5K1A, FGF17, TRIO, CLCN7, SLC30A7, CACNA1C, CD3D, SLC44A2, SORL1, ELAPOR1, CDC42, SVIP, HOOK3, DVL1, TIAM1, LIPT1, H3-3B, SNCA, ITGAX, IL5, BIRC6, TET3, FGF8, SIX5, FZD8, GATA2, IL33R, YAP1, GTF2H4, SIRT6, HOXD10, CACNA1H, LAIR1, ULK2, ZDHHC5, INPP5K, SPAG16, CDK5RAP2, NTRK1, ADCY3, MAPRE1, BCAT2, MBD3L2, ADRA2A, NDUFB5, RAI1, PALM, LAX1, LINGO1, LTC4S, SLC5A7, VPS35, CASQ2, CILK1, ACAA2, LRP2, CHRDL1, SOX12, OXR1, GNA13, ADRA1A, PDHA1, BIRC2, NTNG2, AAMP, SST, RPS6KA1, TAF9, RIF1, H3C1, NMRK2, PLA2G3, RAB12, SNTB2, DAB2, AGRP, GPR183, SYT3, CHST4, SNPH, PLEK, CNTN1, MEOX1, LEFTY2, CDC42EP1, MAP1B, GRIK2, TIMP2, CD40, TBC1D8, KCNA7, TERT, TBC1D10A, NKAP, RASD2, CCNB1, NME6, KMT2E, LRP8, BCAR1, GSK3A, RIMS1, HM13, ARHGEF10, CDC73, VPS37A, SHOC2, NKIRAS2, PID1, DLC1, CKMT2, ENDOU, L1CAM, NPLOC4, RHBDF2, CARNS1, KIF26A, FZD6, HPN, OXSR1, TRPC4, STAB2, PKD1L3, AGO1, PPP3CA, ST8SIA2, PLEKHA1, MYH11, IL6ST, IZUMO1R, RARRES2, GFPT1, CLCN3, TFPI, SPRY2, SLC39A4, MYH8, CHRM1, HTR3A, TWIST1, GCK, GEMIN4, GAS2, CIB2, CUL2, PSMC4, CEBPG, DTX1, MST1R, HBEGF, POM121, CCL3L3, SCYL3, SKI, WNT3A, GRHL2, SEMA4A, NECTIN4, EPHA2, RABEP1, CX3CR1, MYH6, STAM, CHRM5, NFATC3, SYT16, ISL1, SMN1, ZNF830, AP2A2, COG3, FZD2, HTT, WFDC5, KANSL3, OR10AD1, RNF144B, NRARP, MCM3, FUZ, SERPINA5, ATP8A1, PROK1, COBL, SFRP2, ALG10B, TGFB2, NUB1, CCNE1, MRPS9, CACTIN, RAD21, PCLO, PTPRJ, ROGDI, CCSAP, PKP2, NPTX2, IARS2, CCN1, RNF4, LGI3, ELAVL1, MGST3, PACSIN1, RP1L1, HMGB2, GNB2, OR4M1, CLIC1, SRD5A1, ANKS6, PANX1, MBD3L1, WIPF1, OR10G9, MED11, THUMPD3, CTDSPL2, GNG12, EBNA1BP2, LTF, UBR2, MC3R, PPARGC1A, SCAMP5, FGF20, IGL, HIP1R, THY1, ETF1, CLDN3, TNFRSF8, EFNA1, MAP4, P2RY2, ADGRL3, UBXN11, WNT5A, ERI1, VCP, GPLD1, GSTT2, PRAG1, TNFRSF11B, RAC1, LEPR, CDO1, CAMK1D, KCNB1, PHPT1, UGP2, INTU, C5, PLA2G4A, ECRG4, MOV10, NTF4, TEK, SOD1, MED1, IL1A, OSBP2, RTN4RL2, SORBS1, GNG4, CASP3, DLG1, JUN, RIPK3, MICALL2, NME7, LGALS3BP, CCNT2, PRPSAP1, CD47, CFLAR, TBL1XR1, NEUROG1, FOXC1, CNR1, KIF2C, CALCRL, MAD2L1, TNFSF14, FGFR2, CHRND, MDM2, SPRED1, H4C8, PPARA, UBL5, PLN, TBL1X, COX6B1, CAPN2, IKBKB, FCGR3A, MAPK8, IL1B, IFNA16, RAB18, PSMA2, GGT5, COL28A1, PRDM5, DHRS7C, KANK2, NDUFAF1, SH3BP5L, SYTL4, ZMYND10, SETMAR, PRELID3A, CREB1, USP2, ACAT1, PPARG, KCNT1, NDUFA5, BRSK1, PLA2G1B, HSPB1, LBX1, NME4, DCN, CHRNA10, BECN1, AIPL1, CNGB3, TMEM129, HCFC1, BABAM2, SCN1B, ASIC2, SLC6A14, RPL6, CXADR, NLGN1, SLC26A5, PRKCZ, PLA2G4F, HS3ST3A1, DZIP3, LYN, EXO1, TRPM4, TAF4, TXNRD1, GUCA1B, NCOA1, RPL10A, ARID4B, TNNI3, MCM5, POLR3G, PPP3CB, BTK, SPRY1, ARHGAP5, TTC7A, PDIA6, INHBB, RGCC, FOXO4, KIF3C, DNMT3A, DERL2, CHST1, ALG12, SLC26A6, OR6Q1, IL23A, DBF4B, GPRC5B, ATP6V1A, CD3G, PPBP, NOD2, MAPK15, OPN4, SH2D6, OR2C1, RNF5, TYW1B, PPM1B, RGPD5, SNAPIN, IL2RG, ALX4, PTEN, RPS27, PSMB10, BHMT2, MUC5B, ADGRG3, GATAD2B, RC3H1, TXNRD2, ESR1, HOXC9, ADAMTS15, ATP8B1, HYAL2, KCNN4, THBS1, DHFR2, PCK1, PRKDC, EYS, IFRD1, MAP1LC3B2, ADM, SKAP1, TTK, DUSP19, NACC1, EIF2AK3, CDC34, WDTC1, RAB35, KLHL4, ATP5F1B, ZNF675, CEP83, PARP3, FUS, TEAD1, PRKD1, FSTL4, OR9Q1, CDK7, BCL10, RASA1, PSMB2, SLC22A5, ENO1, CEP126, KLK4, KIF4A, COX7A1, DSCAM, PAWR, GSTP1, APOBEC3H, CACNA2D2, FBP1, BNIP3, SMAP2, HLA-E, LTBP1, SERPINA12, MAK16, ADNP, TMEM175, RASGRP1, MRGPRX2, IL2, SLC9A7, ECT2, FGA, TMSB4Y, ZBED8, ST6GALNAC5, IRAK3, KIT, KDM5A, MESP1, SPDYC, ARRB2, SMAD6, FMN1, KCNH4, RFWD3, OR5D13, EVI5, SLC34A2, ITGB1, GAMT, FXYD6, EFNA5, NOD1, OCA2, PDPK1, MRPL36, RTF1, SLC44A4, NR4A3, POLR2J, GTF2I, ATP6V1E1, GSN, EDC3, SNCB, THOC3, TGFBR1, MLH1, AGT, FOS, NLGN3, MTHFD2, CDC27, GBE1, PKNOX2, ALOX15B, IL4, HTR2A, CREBRF, SMN2, KLK5, OSM, TFRC, BMPR1A, APOB, DNAJA2, FOLR1, VAPB, CRYGC, XAB2, PCDHB16, CLEC4D, SIX4, NEBL, SLC30A8, WDR55, ST6GALNAC2, ENDOG, RAB11FIP5, SRI, MTA1, BBS12, SIRT3, MEF2C, PDCD10, FAM20C, NFE2L2, FGF10, GAS2L1, HLA-DMB, ARHGAP18, SORD, PKNOX1, ERBB4, DNAI2, IRF8, SFRP1, OLFML2A, EZH2, BLOC1S3, RPL10, ATRX, NTF3, DMBT1, NEMP1, TCAP, RAB8A, P4HB, PLA2G2F, SOX8, REST, PTBP3, SKP1, STK11, FDFT1, NPFF, TGM2, CSPG5, CUEDC2, SLC18A2, AQP5, RAD52, GPC1, LRSAM1, SPSB1, H2AC17, E2F8, SOS2, RAD50, WDR75, PIN1, F11R, KIF13A, SLC25A3, SNRPD1, ALOX5AP, NR2C1, ATP11C, GNGT1, DKC1, SLC25A24, FLVCR1, SEMA3C, PSTK, PCSK9, PKD1, CYP2C9, PLA2G6, MMP12, ALDOB, STAT3, TNFRSF1B, DTD1, SMG7, RCOR1, SEC24C, PDE6A, CAMK2D, ADAMTS5, GAL, HRG, RANBP2, CTSV, SOD3, AKAP5, NGFR, RIPK1, KCNK2, STK4, SMAD2, EMX1, BBS4, GALNT14, SLC27A2, TNNI3K, CXCL16, HYDIN, MEF2A, GRIA1, WNT1, PIK3C2G, H2AB1, KIF4B, COL27A1, CD1E, ERCC4, RAB10, MACROH2A1, NUP58, RAD54B, HEY2, GNB1, CRHR1, ALOXE3, TRIM35, FZD4, SNX10, LRIG1, KLHL38, RHOH, PSEN1, SPTBN2, AKT1, MMP14, CDKN1B, BNIP1, DRC1, E2F4, POC1B, FSCN2, RHBDD3, ANXA9, SLC30A4, CDH2, C4A, EIF2B3, MAP2K7, GOLPH3, PRORP, HAND2, RPS12, RANGRF, AZIN1, TMEM33, F8, CDY1B, SIPA1L3, ATP6V0A4, CCL23, SYK, EID1, GRIN3B
Column: pone.0200003.s006.txt--Unnamed_203

Paper: PMC6049916 (part 66 of 145)
